Gene lists read by software from the paper's tables and supplementary files (Rummagene). Names were converted to human gene symbols, whatever the organism studied; row order is not kept.

Genes (8): ASCL1, GAPDH, MT-ND1, NES, MAP2, EOMES, SOX2, TUBB3
Column: main.nxml--Primer
Caption: As shown in **Table 8**  Neural markersNestinSOX2NeuroD1TUBB3TBR2MASH1MAP2NeuN

Genes (10): NT5E, CD19, MCAM, CD14, ALCAM, CD34, THY1, PTPRC, VCAM1, CD44
Column: main.nxml--CD_Marker
Caption: As shown in **Table 8**  Neural markersNestinSOX2NeuroD1TUBB3TBR2MASH1MAP2NeuN

Genes (5): ASCL1, SOX2, TUBB3, MAP2, EOMES
Column: main.nxml--Neural_Marker
Caption: As shown in **Table 8**  Neural markersNestinSOX2NeuroD1TUBB3TBR2MASH1MAP2NeuN

Paper: PMC6257889
